Paper: PMC5342422 (part 1 of 3)
Source: Rummagene, which extracts columns of genes from supplementary tables. Genes are given as human symbols even where the study used another organism, and not in the table's order.

Column: oncotarget-07-55352-s003.xlsx-BRCA-gene_A
Genes (64): AKAP9 AKT1 AKT3 ANK3 APOB ARID1A ATM ATR BLM BRCA1 BRCA2 CBFB CDC42BPA CDH1 CDK2 CFH CHD4 DMD EGFR ERBB2 ERBB3 FAT1 FOXA1 GATA3 HCFC1 IKZF1 KMT2D KRAS LCT LPA MAP2K4 MAP3K1 MNAT1 MSH2 MTOR MUC16 MUS81 NCOR1 NRAS OBSCN PCNT PEG3 PIK3CA POLE PRRT2 PTEN RAD54B RB1 RECQL5 RUNX1 SAE1 SETD2 SF3B1 SMURF1 SPEN STK3 TBK1 TLR4 TOP1 TOP2A TP53 TTN TXNRD1 WRN

Column: oncotarget-07-55352-s003.xlsx-BRCA-gene_B
Genes (500): ABCC2 ABL1 ACP3 ACTR1A ACVR1B ADAM10 ADAM19 AFDN AKAP12 AKT2 AMHR2 AMPH ANAPC10 AP1G1 APAF1 APC APEX1 APOB APP AR ARFGEF2 ARHGEF11 ARHGEF2 ARID2 ARMCX2 ARNT ATF6 ATR AVPR2 BAP1 BCAS1 BCAS2 BICD2 BLM BLOC1S1 BMP2 BMPR1B BRAF BRF1 BRIP1 BRIX1 CACNA1C CADPS2 CASP8 CASR CBL CBLB CBX3 CCN4 CCNA2 CCT3 CD19 CD1D CD226 CD38 CDC25B CDC25C CDC37 CDK12 CDK2 CDK5RAP2 CDK6 CDK7 CDKN1B CELF2 CHEK2 CHRD CILK1 CNOT3 CNTRL COL17A1 COL1A1 COL2A1 COL4A2 COL6A3 COL7A1 COL9A3 COPA CP CPNE1 CREBBP CSF1 CTCF CTNNA2 CTNNA3 CXCR3 CYP1A2 DAPK1 DCAF6 DDR2 DHCR24 DICER1 DKC1 DLC1 DMD DNM2 DOCK3 DPP3 DROSHA EEF2K EGF EGFR EIF4A2 ELL EMSY EP300 EPHA1 EPHA5 EPHA7 ERCC3 ERCC6 ERG ERO1A ETS2 ETV1 EVPL EWSR1 EXOC2 EZR F2R F8 FANCC FANCD2 FANCE FBH1 FBXL6 FCAR FGA FGFR2 FGG FLOT2 FLT3 FN1 FNTB FOXA1 FOXM1 FOXO4 FOXP1 FZD3 FZD6 G3BP1 GATA1 GATA3 GLI1 GLI2 GNAS GNB3 GP1BA GRB10 GRB7 GRIA1 GSK3A GSPT1 GUSB H1-5 HDAC2 HDAC5 HIP1 HIPK2 HLF HOXA1 HOXA5 HOXB2 HRG HSPA2 HSPD1 HSPG2 HSPH1 IGF2R IGSF8 IKZF1 IL1RAP IL37 ILF3 INHBA IRAK4 IREB2 IRS1 ITGA11 ITGA2 ITGAV ITGB1 ITGB3 JAG1 JAK2 JAK3 JUN JUP KAT6B KCNH2 KDM5B KEAP1 KIAA1549 KIF14 KIF1B KIR3DL2 KIT KLRC1 KMT2D KRAS KTN1 LAMA3 LAMB1 LAMB3 LCP1 LHCGR LIF LIFR LOXL4 LRP12 LRP1B LTK MAGEC1 MAML2 MAP1B MAP2K4 MAP3K1 MAP3K4 MAP3K6 MAPT MBP MCC MCM7 MECP2 MED12 MEF2C MERTK MET METAP2 MIER1 MLC1 MLH1 MMS19 MMS22L MPO MPP3 MTOR MUC2 MUC6 MXD1 MYC MYCN MYH10 MYLK MYO6 NAB1 NACA NAPA NCOA2 NCOA6 NCOR1 NCR1 NDUFA13 NEDD8 NEO1 NES NEUROD1 NF1 NFATC4 NIN NINL NLK NONO NOS1 NOS2 NOS3 NOTCH2 NOTCH3 NOTCH4 NOX4 NPDC1 NPR1 NR6A1 NRIP1 NRP2 NT5E NUCLEOLIN NUMA1 NUP214 NUP98 NXF1 NXT2 OPRM1 OSBP2 PABPC1 PAK3 PALLD PAPPA PARP1 PAX5 PAXIP1 PCM1 PCSK2 PDGFRA PDGFRB PDZD2 PEG3 PER1 PER2 PER3 PGK1 PIK3C2A PIK3CA PIK3CB PIK3CG PIK3R1 PITX2 PIWIL1 PKD1 PKNOX1 PLCB1 PLCD3 PLEC PLK1 PLK2 PLXNA1 PLXNB3 POLB POLD1 POLD2 POLE POLI POLM POM121 PPARGC1A PPM1B PPP2CB PRDM1 PRDM4 PRKCQ PRKD3 PRKDC PRMT5 PRND PROX1 PRUNE2 PSMA3 PSMB5 PSMB6 PSMD1 PSMD4 PTBP1 PTCH1 PTEN PTK2B PTPA PTPN13 PTPN14 PTPRD PTPRJ PTPRK PYGB RAB11FIP1 RAB37 RABEP1 RAD23B RAD51C RAD54B RAP1GDS1 RARG RASSF2 RB1 RB1CC1 RBAK RBL1 RECQL5 RFC1 RGS3 RGS7 RICTOR RIN1 RINT1 RNF40 ROBO1 ROBO4 ROS1 RPA1 RPL13A RPL18A RPL5 RPL7 RPS14 RPS16 RPTOR RREB1 RTN4 RUNX1 RUNX2 SART3 SELL SELP SEMA3A SEMA4D SEMG1 SERPINA1 SERTAD3 SETD2 SFPQ SGK2 SH3KBP1 SH3PXD2A SHPRH SIGLEC7 SKIL SLC16A1 SLC4A2 SLC4A4 SMAD3 SMAD4 SMARCA2 SMARCA4 SMURF2 SMYD3 SNRNP200 SNW1 SP1 SPARCL1 SPEN SREK1 SRPRB ST3GAL3 STAT3 STAT5B STIL STK4 SUPT5H SVIL SYNE1 TAB3 TAF1 TAF6 TBC1D8 TCF4 TCF7L2 TFAP2B TFAP2C TFDP1 TFPI2 TGFBR2 THBS1 THBS3 THOC1 THRAP3 TIMELESS TLR4 TLR7 TLR8 TNFSF4 TNXB TOP1 TOP2A TOPBP1 TP53 TP53BP2 TPM1 TPM3 TPO TRAF6 TRAK1 TRIM24 TRIM32 TRIM37 TRIM8 TRIO TRRAP TSC22D1 TTC27 TTN TUBA1A TUBB4B TXNDC11 TYK2 UBE2D2 UBE4B UPF1 URI1 USP1 USP10 VAV3 VCAN VCP VDAC2 VIL1 WAS WDR33 WNK1 WRN WWC1 WWP2 XIAP XRCC1 XRCC4 YY1AP1 ZBTB16 ZEB1 ZEB2 ZFHX3 ZHX1 ZMYM2 ZNF496

Column: oncotarget-07-55352-s003.xlsx-CESC-gene_A
Genes (58): ACACB AKT3 APOB AR ASH1L ATM ATR B2M BLM BRCA1 BRCA2 CHEK2 CLTCL1 COL18A1 CP CREBBP CTNNA1 CTNNA2 DDX3X DMD EGFR EP300 EPHA5 ERBB3 ERCC5 FANCD2 FASN FOXO1 GABRB3 HLA-DMB IFITM1 IFNAR1 IFNGR2 IRS4 ITGA4 ITGA8 KCNMA1 KRAS LCT LRP5 MAGEC1 MAP1B MAP3K4 MCF2 MED1 MIER1 MKI67 MLH1 MUC16 MYH9 NLK NOTCH1 PLEC PRKDC PTEN PTPN13 TP53 TP53BP2

Column: oncotarget-07-55352-s003.xlsx-CESC-gene_B
Genes (69): ADAM10 ARHGEF2 ATM CDK12 DOCK3 EGFR EIF4A1 KDM5B KRAS MAGEC1 MAP3K6 MED1 MED31 MKI67 MTOR MUC16 MYH10 MYH9 NDC80 NEDD4 NINL NOS2 NOTCH1 NRIP1 NXF1 OPRM1 PAK3 PARP1 PATZ1 PBX3 PDGFC PIK3CA PIWIL1 PKN3 PKNOX1 PLEC PLPP3 PLXNA1 POU2F1 PPP2R1A PRKDC PRKN PSMB8 PTEN PTPN13 PTPRF RAD54L RASSF2 RBMX RPL13A RPS19 SETD2 SLC9A1 SNRPD2 SNW1 SPEN SUMO1 SVIL SYNE1 TACC3 TAF1 TAF6 TGFB3 THOC1 TIMELESS TP53 VDAC2 VWF XRN2

Column: oncotarget-07-55352-s003.xlsx-GBM-gene_A
Genes (98): ABCB5 AKAP9 AKT1 ANGPT4 APOB ARFGEF2 ATM ATR ATRX AXIN1 BCL11A BLM BRAF BRCA1 CACNA1C CARD11 CD209 CENPF CHAT CHEK1 CHEK2 CHN2 CLOCK COL6A3 COL7A1 CREBBP CTNNA2 DAXX DCC DLC1 DMD EGF EGFR EPB41L3 EPHA7 ERCC6 F8 FANCD2 FAT1 FGA FGB FGG FLT1 FLT3 FN1 GABRB3 GHRHR GRB10 HDAC2 HNF4A IDH1 IGF1R IKZF1 IRS4 ITGA4 ITGB7 ITPR3 JAG1 KDR KIT KLK6 KMT2D KRAS L1CAM LAMA5 LCT LDLR LUM MAG MAP2K3 MAP3K1 MC2R MC4R MDC1 MED12 MET MKI67 MMP13 MUC16 MUC2 NF1 NOS1 NOTCH2 NOX4 NRAS OBSCN PARP1 PEG3 PGR PIK3CA PIK3R1 POLE PTEN RAD54B RB1 RECQL5 TP53 TTN

Column: oncotarget-07-55352-s003.xlsx-GBM-gene_B
Genes (407): ABL1 ABL2 ACTN1 ADAM10 ADCY6 AFF1 AFP AIFM1 AKAP13 ALPP ANK3 ANPEP APBA1 APOB ARHGEF11 ARHGEF5 ARHGEF6 ARID1A ARID2 ARMCX2 ASAP1 ATM ATP2A3 AXL BAP1 BARD1 BCL9 BMAL2 BMI1 BMP3 BRAF BRCA1 C1QTNF5 C9 CADPS2 CALD1 CASP1 CCDC88A CCND2 CCNG1 CD5 CD53 CD6 CD86 CDA CDC23 CDCP1 CDH13 CDH16 CDK5RAP2 CDKN2A CES1 CFB CFH CFTR CHEK1 CHP2 CHRD CIDEA CIP2A CKMT1B CLTC CNTRL COL2A1 COL4A1 COL6A3 CSF2 CSNK2B CTNNA1 CTNNA3 CTSF CTTN CYP19A1 CYP1A2 CYP3A4 DAB2IP DCX DDC DDR2 DES DKC1 DMD DNM2 DROSHA DYNLRB1 EGFR EGR1 EGR2 EIF4A1 ELN ENC1 ENO2 EPAS1 EPHB1 EPHB4 EPS15 ERCC1 ERCC4 EXOSC5 F2 FANCD2 FBP1 FBXL6 FDPS FGA FGF18 FGFR4 FHL3 FLT4 FOXP3 G3BP1 GABRB3 GAK GATA1 GATA6 GCNT1 GDNF GHSR GPS1 GRB7 GRIA1 GRK3 GRM4 GSTA1 GZMB H3-4 HGFAC HK2 HK3 HNF1A HRG HSP90AB1 ICOSLG IDH1 IFITM1 IFNG IGF1 IKZF3 IL17RA IL18R1 IL21R IL3RA IL7R ILF3 INHBA INPPL1 INSR IRF4 IRF8 IRS1 ITGA9 ITGB6 ITIH3 JAK1 JAK2 JAK3 KCNB1 KCNJ5 KCNQ1 KDM5B KIF1B KIR2DL1 KLC3 KNG1 KPNA6 KRAS KRT18 KRT19 KRT20 L3MBTL1 LAMA5 LAMC1 LHCGR LILRB4 LLGL1 LNPEP LPAR1 LYN MAP1B MAP3K4 MAP4K1 MAP4K4 MAPK1 MAPK8IP1 MAX MCM5 MCM7 MDM2 MEF2A MEP1A MERTK MET MMP1 MMP10 MMP13 MMP7 MMP9 MMS22L MPO MPP3 MSH6 MST1R MTOR MTUS1 MUC16 MUC2 MXD1 MYH9 MYLK NCAM1 NCOR1 NCOR2 NCR1 NECTIN1 NEDD4 NEU4 NF1 NFATC2 NFATC4 NOD1 NONO NOS1 NOTCH2 NOTCH4 NOX4 NPR1 NR1H4 NR1I3 NR2F2 NR4A1 NRIP1 NSMAF NT5E NTF4 NTN1 NTSR1 OBSCN ORAI1 OSBP2 OTUD5 PALLD PAPPA PARP1 PBRM1 PCNT PCSK2 PDE4A PDGFD PDGFRA PDGFRB PEG10 PEG3 PER3 PGR PIK3C2B PIK3CA PIK3CB PIK3R1 PITX2 PIWIL1 PIWIL2 PLA2G4A PLCB2 PLCD1 PLCE1 PLCG1 PMPCB PMS1 PMS2 POLD1 POLI POLR2A POM121 PON1 POU2AF1 PPARGC1B PPP2R1B PRKCB PRKCD PRKCG PRKCQ PRKD3 PRKDC PSMB8 PTCH2 PTEN PTPN11 PTPN13 PTPRA PTPRF PTPRK PTPRS PXN PYGB RAB11FIP1 RAD54B RALGDS RASGRF1 RASSF2 RB1 RBBP5 RBL1 RET RGS3 RICTOR RIOX2 ROBO1 ROBO4 ROCK1 RPL11 RPL5 RPS6KA2 RPTOR RUVBL2 S100A8 SCNN1B SELE SELP SEMG1 SERPINA1 SERPINB13 SERPINE1 SERPINI1 SETD2 SF3B1 SGK1 SHPRH SI SIRPA SLC2A1 SLC3A2 SLC4A2 SLC4A4 SLC7A5 SMARCA5 SMC1A SMYD3 SND1 SNRNP200 SOCS1 SOS1 SP4 SPAG9 SPEN SRC ST14 STARD13 STAT4 SVIL SYNE1 TAF15 TAF6 TBP TCF3 TDP2 TERT TES TFDP1 TFPI2 TGFBR1 TGFBR2 THBS1 TJP1 TLR1 TLR9 TNC TNFRSF11A TNFRSF4 TNFRSF8 TNFSF10 TNFSF14 TP53 TP63 TPR TRIM24 TRIM29 TRIM8 TRIO TRPC6 TRPM6 TRRAP TTK TUBA1A TUBGCP3 TXNRD2 TYK2 TYRO3 UBA52 UGT2B7 VAV2 VCAN VDAC1 VDAC2 VEGFA VEGFD VIL1 WDR33 WIPI1 WNT2 WRN WT1 XRCC1 YWHAE ZAP70 ZFHX3 ZRSR2 ZYX

Column: oncotarget-07-55352-s003.xlsx-HNSC-gene_A
Genes (132): ACACB AKAP13 AKAP9 AKT1 AKT3 ANK3 APC APOB ARID1A ARID2 ASAP1 ATM ATR ATRX BLM BRCA1 BRCA2 CACNA1C CASP8 CCDC88A CDC42 CDH11 CDKN2A CHEK1 COL6A3 CREBBP CTCF CTNNA2 CUX1 DCC DMD DSP EGFR EIF4G1 EP300 EPB41L3 EPHA2 EPHA5 EPHA7 ERBB4 FANCC FANCD2 FAT1 FBXW7 FLT1 FN1 GABRB3 HRAS HSPG2 IKZF1 IL16 ITGA8 ITGB1 KEAP1 KMT2A KMT2D KRAS LAMA4 LCP1 LEPR LRP1B MAGEC1 MAP1B MAP2 MED12 MET MKI67 MME MSH2 MTOR MUC16 MUS81 MYC MYH10 MYH9 NCOR1 NFE2L2 NLK NOTCH1 NOTCH2 NOTCH3 NRAS NSD1 OBSCN PARP1 PCNT PDZD2 PEG3 PIK3CA PKD1 PLCB1 PLCE1 PLK1 PLXNA1 POLE PRKD1 PRKDC PROX1 PRUNE2 PTCH1 PTEN PTPRD PTPRM RAD52 RAD54B RB1 RECQL5 RGS7 ROCK1 ROS1 RRM1 RUNX1T1 SAE1 SEMA3A SLC4A4 SLIT2 SMARCA4 SMURF1 SPEN SYNE1 TBK1 TOP1 TOP2A TP53 TP53BP1 TP53BP2 TRIO TRRAP TXNRD1 UBR5 VCAN WRN

Column: oncotarget-07-55352-s003.xlsx-HNSC-gene_B
Genes (1041): ABCB5 ABCG8 ABI1 ABI2 ABL2 ACHE ACKR1 ACKR2 ACP5 ACTB ACTN1 ACTN4 ACVR1 ADAM10 ADAM12 ADAMTS1 ADAMTS13 ADRB3 AFDN AFF1 AFF4 AGAP2 AGER AGT AGTR1 AGTR2 AHRR AHSG AIP AKAP12 AKAP3 AKT1 AKT2 ALB ALDOB ALK ALOX12 ALOX5 ALPP AMPH ANGPT1 ANGPT4 ANK3 ANTXR1 AP1G1 APAF1 APBA1 APC APP APPBP2 AR ARFRP1 ARHGEF12 ARHGEF2 ARHGEF6 ARID1A ARMCX2 ASH1L ASH2L ATAD2 ATF1 ATF6 ATM ATP1B1 ATP2A3 ATRX AXIN2 AXL B2M BAG6 BANP BAX BAZ1B BCAM BCAR1 BCAS1 BCL11A BCL11B BCL6 BCL9 BCOR BICD2 BLM BMI1 BMP2 BMP4 BRAF BRCA1 BRCA2 BRD4 BTC BTG3 BTK BUB1 C7 CA2 CACYBP CADM1 CADPS2 CAMK2A CARD6 CASP1 CASP10 CASP5 CAT CBLB CCAR1 CCDC6 CCL2 CCL8 CCN4 CCNA2 CCNB1 CCNE1 CCT7 CD27 CD28 CD38 CD80 CD8A CDC14A CDC42BPA CDC6 CDH1 CDH2 CDH3 CDK12 CDK4 CDK5RAP2 CDKN1B CDKN2A CDR2 CFB CFH CFI CFL1 CFLAR CFTR CHD4 CHEK1 CHEK2 CHIC2 CHN1 CHRD CHRNA4 CHUK CIDEA CIITA CILK1 CIP2A CLCA2 CLDN2 CLIP1 CLK2 CLP1 CLTCL1 CMA1 CNOT12 CNOT3 CNTRL COL17A1 COL1A1 COL4A1 COL4A3 COL6A3 COL7A1 COPA CORO1A CR1 CRABP2 CREBBP CRTC2 CSE1L CSNK1E CSNK2A1 CSNK2B CTCF CTNNA2 CTNNA3 CTNNB1 CUL5 CUX1 CXADR CXCL10 CXCR2 CYB5R3 CYLD CYP1A2 CYP2E1 CYP3A4 DAB2 DACH1 DBI DCAF1 DCAF12 DCAF6 DCC DCK DCN DCTN1 DDB2 DDC DDR1 DDR2 DHX9 DICER1 DKC1 DLC1 DMD DNAJB9 DNM2 DNMT3A DNMT3B DOCK3 DOK1 DPF2 DPP4 DPYSL5 DRD2 DROSHA DSG2 DSP DUSP6 DYRK2 E4F1 ECE1 ECT2 EFNB1 EGF EGFR EGR2 EIF3A EIF3I EIF4A1 EIF4G1 ELAVL4 ELF4 ELK4 ELL ENC1 ENTPD5 EP300 EPAS1 EPB41L3 EPHA1 EPHA2 EPHA4 EPHA5 EPHA7 EPHB1 EPHB4 EPO EPS15 ERAP1 ERAS ERBB2 ERBB3 ERBB4 ERCC2 ERCC3 ERCC4 ERCC8 ERN1 ERO1A ESR1 ETS2 EWSR1 EXOC2 EXT2 F10 F2 F7 FABP4 FANCC FANCD2 FANCG FANCL FASLG FAT1 FBH1 FBXL6 FBXO11 FBXW7 FCAR FDPS FER FEZ1 FGA FGB FGD1 FGF10 FGF19 FGF2 FGF5 FGFR2 FGFR3 FGFR4 FGFRL1 FLI1 FLNC FLT1 FLT4 FN1 FOLR1 FOXA1 FOXG1 FOXM1 FOXO1 FOXO3 FOXP4 FUBP1 FUS FYN FZD2 FZD3 FZD6 FZR1 GAB1 GAB2 GABRB3 GALNT12 GALNT2 GALR1 GALR2 GATA1 GATA2 GATA3 GDI1 GDI2 GFRA1 GH2 GHRHR GHSR GLI2 GLRX2 GLUD1 GLUL GNAS GNB3 GOLGA5 GOLM1 GP1BA GPD2 GPI GRB7 GRIA1 GRK5 GRM4 GRN GSC GSK3B GSN GSTA1 GSTA2 GTF2A1 H1-5 HBP1 HCFC1 HDAC4 HERPUD1 HES6 HFE HGF HGFAC HHIP HIF3A HIP1 HK1 HLA-A HLA-B HLA-C HMGCR HNF1A HNF4A HNRNPK HOXA1 HOXA7 HOXB6 HOXB7 HOXD13 HRAS HRG HSP90AA1 HSP90AB1 HSPA5 HSPA8 HSPD1 HSPG2 HSPH1 HTRA1 HTRA2 HUS1 HYAL2 ICAM1 ICAM2 IDH1 IFITM1 IFNAR1 IFNGR1 IFNGR2 IGF1R IGFBP1 IKBKB IKBKE IKZF1 IL16 IL17RA IL18R1 IL1RAP IL2RA IL2RB IL33R IL3RA IL4R IL6ST IL7R IL9R ING1 INHBB INSM1 INSR IQGAP1 IRAK4 IRF1 IRF4 IRS1 IRS4 ITCH ITGA11 ITGA3 ITGA4 ITGA8 ITGAV ITGB1 ITGB3 ITPR3 JAG1 JAK1 JAK2 JAK3 KAT6B KCNB1 KCNH2 KDM5B KDM6A KDR KEAP1 KHDRBS3 KIAA1549 KIF14 KIF1B KIR2DL1 KLF12 KLF6 KLK13 KMT2A KMT2D KNG1 KPNA2 KPNA6 KPNB1 KRAS KRT13 KRT5 KRT6A KRT7 KTN1 LAMA3 LAMA4 LAMA5 LAMB1 LAMB3 LAMC1 LATS2 LCK LCP1 LCT LDLR LEPR LGALS1 LHCGR LIF LIFR LMOD1 LNPEP LOXL4 LPA LPAR1 LPL LPP LRAT LRP12 LRP1B LTBR LTK LYN LZTS1 LZTS2 MADD MAGEA4 MAGEC1 MAGED1 MAML2 MAP1B MAP2 MAP2K1 MAP2K2 MAP2K5 MAP3K4 MAP3K5 MAP4K1 MAP4K3 MAP4K4 MAPK10 MAPK11 MAPRE1 MAPRE3 MAPT MARK1 MATK MBD1 MBL2 MBP MC2R MC4R MCAM MCF2 MCM2 MCM5 MCM7 MDC1 MDM2 MECOM MED1 MED12 MEF2C MEN1 MERTK MGMT MIB1 MICB MID1 MKI67 MLH1 MLH3 MLLT1 MLLT10 MME MMP12 MMP14 MMP17 MMP2 MMP25 MMS22L MN1 MNAT1 MOAP1 MORF4L2 MPL MPO MPP3 MPRIP MRTFA MS4A1 MSH2 MST1R MTA2 MTA3 MTAP MTNR1A MTOR MTTP MUC16 MUC2 MUC6 MYC MYCL MYH10 MYH9 MYL9 MYO1C MYOG MYT1 NASP NBN NCOA2 NCOA6 NCOR1 NCOR2 NCR1 NDC80 NEDD4 NEIL1 NEK8 NES NEUROD1 NF1 NFATC1 NFATC2 NFATC4 NFE2L2 NFKB1 NID1 NIN NINL NKRF NMT1 NMT2 NOD1 NONO NOS1 NOTCH1 NOTCH2 NOTCH3 NOTCH4 NOX4 NPY1R NR0B1 NR1H4 NR4A2 NR4A3 NR5A2 NRBP1 NRDC NRG4 NSD1 NSFL1C NTRK1 NTRK3 NTSR1 NUF2 NUMA1 NUP214 NUP88 NUP98 NXF1 OBSCN OPCML ORAI1 OSBP2 OVGP1 P2RY2 PAK2 PAK3 PAK5 PAK6 PALB2 PALLD PAPPA PARP1 PARVG PAX2 PAX5 PAX6 PAXIP1 PBRM1 PBX3 PCBP2 PCNT PCSK2 PDGFRA PDGFRB PDIA2 PDLIM5 PDPK1 PDX1 PDZD2 PEG10 PER1 PER2 PER3 PGM5 PGR PHKA2 PIGR PIK3CA PIK3CB PIK3CG PIK3R1 PIM1 PIM3 PIWIL1 PKD1 PKMYT1 PKN3 PKP3 PLA2G4A PLAG1 PLAT PLCB1 PLCD1 PLCE1 PLCG1 PLEC PLK1 PLK2 PLPP3 PLXNA1 PMS1 PMS2 POLB POLD1 POLD2 POLE POLI POLL POLM POLR2A POLR2L PON1 POR PPFIBP1 PPM1D PPP1R12A PPP1R13L PPP2CB PPP2R1B PPP2R5D PRKAA2 PRKAR1A PRKCA PRKCE PRKCG PRKCH PRKCI PRKCZ PRKD1 PRKD3 PRKDC PRKN PRMT5 PROX1 PRRX1 PRSS1 PRUNE2 PSIP1 PSMB10 PSMB2 PSMB5 PSMD1 PSMD2 PTCH1 PTCH2 PTEN PTF1A PTGFR PTGS2 PTK2B PTPA PTPN1 PTPN13 PTPN14 PTPN2 PTPN7 PTPRD PTPRF PTPRH PTPRJ PTPRM PTPRS PXN RAB11FIP1 RAB37 RAC1 RAC3 RAD17 RAD23B RAD51AP1 RAD51C RAD52 RAD54B RAF1 RALBP1 RALGDS RAP1B RAP1GDS1 RARG RASGRF1 RB1 RBBP6 RBBP8 RBL1 RBL2 RBM4 RBPJ RECK REG1A REPS1 REPS2 RET RFC1 RFC4 RGS3 RGS7 RICTOR RIGI RIN1 RINT1 RIPK1 RNF40 ROBO1 ROBO4 ROCK1 ROCK2 ROR2 ROS1 RPA1 RPH3AL RPL10 RPL22 RPL28 RPL6 RPLP0 RPS13 RPS19 RPS27A RPS3 RPS6KB1 RREB1 RSF1 RSU1 RTN4 RUNX1 RUNX1T1 RUVBL2 RXRG S100A11 SART3 SCNN1B SDC1 SDC2 SELL SELP SEMA3A SEMA3F SEMA4D SEMG2 SERPINA3 SERPINB2 SERPING1 SETBP1 SETD2 SETD7 SF3A2 SGK2 SGTA SH2B3 SH3GLB1 SH3KBP1 SHPRH SI SKI SKIL SKP2 SLC25A6 SLC2A1 SLC4A2 SLC4A4 SLC7A5 SLC9A1 SLIT2 SMAD1 SMAD3 SMAD4 SMAD9 SMARCA2 SMARCA4 SMARCB1 SMARCC1 SMC1A SMUG1 SMURF1 SMURF2 SNRNP200 SNRPD2 SNW1 SOS1 SOX1 SOX9 SP4 SPAG9 SPARCL1 SPDEF SPEN SPN SPRY2 SREK1 SRSF2 SSTR1 SSTR3 SSX2IP STARD13 STAT1 STAT3 STAT4 STAT6 STEAP3 STIL STK38L STX1A SUPT5H SUV39H1 SVIL SYNE1 SYVN1 TAB3 TADA3 TAF1 TAF6 TAL1 TANK TAP1 TAP2 TBC1D8 TCF12 TCF4 TCFL5 TEAD1 TEK TERF1 TERT TF TFDP1 TFE3 TFR2 TFRC TGFB2 TGFBR2 THBD THBS1 THBS2 THOC1 THRA TIAM1 TIMELESS TJP1 TLR4 TLR8 TLX1 TM4SF1 TMPRSS3 TNC TNFAIP1 TNFAIP3 TNFRSF10B TNFRSF11A TNFRSF11B TNFRSF13C TNFRSF21 TNFRSF25 TNFRSF6B TNFSF4 TNKS2 TNXB TOP1 TOP2A TOP2B TOPBP1 TOPORS TP53 TP53BP1 TP63 TPI1 TPO TPR TRAF3 TRAF3IP2 TRAF6 TRAF7 TRIM24 TRIM27 TRIM33 TRIM8 TRIO TRIP11 TRPC4 TRPM6 TRPM7 TRRAP TSC1 TSHR TTC27 TTN TUBA1A TUBGCP3 TXNDC11 TXNIP TYK2 U2AF1 UBE4B UBR5 UCHL5 URI1 USP1 USP7 USP9Y VCAN VCP VEGFC VIM VRK2 VTN VWF WDR77 WEE1 WNK1 WNT2 WNT5A WRN WSB2 WTIP WWC1 WWOX WWP1 WWP2 XAF1 XIAP XPO1 XRCC1 XRCC2 XRCC4 XRCC5 XRCC6 XRN2 YWHAE YWHAZ YY1 YY1AP1 ZAP70 ZBTB7A ZEB1 ZEB2 ZFHX3 ZHX2 ZIC1 ZNF384 ZNF496 ZNF521 ZNF83 ZP3 ZYX

Column: oncotarget-07-55352-s003.xlsx-KIRC-gene_A
Genes (54): AKAP9 AKT1 AKT3 ANK3 APOB ARID1A ATM ATR BAP1 BLM BRCA1 BRCA2 CACNA1C CDK2 CENPF CLTC COL6A3 CR1 CUL9 EGFR FANCE FAT1 HSPG2 IKZF1 KIF1B KMT2D KRAS LY6E MAGEC1 MET MIER1 MSH2 MTOR MUC16 MUS81 PABPC1 PARP1 PBRM1 PIK3CA POLE PTEN RAD52 RB1 SAE1 SETD2 SPEN TOP1 TOP2A TP53 TP53BP2 TTN UBA2 VHL WRN

Column: oncotarget-07-55352-s003.xlsx-KIRC-gene_B
Genes (1005): ABCB5 ABCC2 ABCE1 ABCG5 ABI1 ACACB ACKR2 ACSL3 ACTN1 ACTN4 ACTR1A ACVR2A ADAM10 ADAM12 ADAM15 ADAMTS1 ADCY6 ADI1 AFDN AFF4 AFP AGAP2 AGT AGTR1 AHR AIMP1 AKAP12 AKAP3 AKT2 ALCAM ALPG AMBP ANGPT4 ANP32B ANTXR1 ANXA7 APOBEC1 APPBP2 AQP1 AR ARF1 ARG1 ARHGDIB ARHGEF5 ARHGEF6 ARNT ARVCF ASAH1 ASAP1 ASH1L ASIC3 ATF4 ATF6 ATM AURKB AXIN2 B2M BAG4 BAP1 BCAR1 BCAS1 BCAS2 BCL10 BCL3 BCL6 BCL9 BCR BDKRB1 BDKRB2 BECN1 BICD2 BIN1 BIRC2 BLM BLMH BMAL2 BMP2 BMP3 BMP6 BMPR1B BRAF BRCA1 BRIP1 BRMS1L BSG BTG2 BTK BUB3 C1QTNF5 CA9 CALR CAMK2A CAMK4 CARD6 CASK CASP1 CASP10 CASP14 CASP2 CASP5 CASP7 CASR CBFA2T2 CBL CBLC CBX3 CCAR1 CCAR2 CCKBR CCL2 CCL27 CCL3 CCN2 CCN4 CCNB1IP1 CCND2 CCNE1 CCNG2 CCNH CCR6 CCT7 CD151 CD19 CD27 CD28 CD34 CD38 CD44 CD53 CD55 CD74 CD86 CD99 CDC14A CDC25A CDC25C CDC42 CDC7 CDCP1 CDH11 CDH16 CDH2 CDH5 CDK12 CDK2 CDK4 CDK5RAP3 CDKN1A CDKN2A CDKN2C CDT1 CEACAM1 CEACAM3 CEBPA CENPH CFB CFL1 CFLAR CHD4 CHN2 CHRNA4 CHRNA7 CHRNB1 CHUK CIAPIN1 CIP2A CKAP4 CLDN16 CLDN4 CLDN7 CLIP1 CLK2 CLOCK CLU CMA1 CNMD CNR1 COL17A1 COL1A1 COL2A1 COL4A1 COL4A2 COPE COPS5 COPS6 CPEB1 CPNE1 CPT1A CRHR2 CRYAB CSF1R CSNK1A1 CSNK2B CTBP1 CTNNB1 CTSA CTSB CTSH CTSK CUL2 CXADR CXCR4 CXCR6 CYB5R3 CYLD CYP17A1 CYP1A1 CYP2E1 DAB2 DACH1 DBI DCC DCN DCUN1D1 DDR1 DDR2 DDX3X DLL1 DNAJA3 DNAJB1 DNAJB6 DNM2 DNMT3B DOCK3 DRD2 DROSHA DSP DUSP3 DUSP9 E2F5 ECE1 EDA EDIL3 EDNRB EEF1A2 EGFR EGLN2 EGR2 EIF4A2 EIF4E EIF6 ELAVL4 ELK4 ELN ELOB EML4 ENAH ENO2 EPAS1 EPHA5 EPHA7 EPHB1 EPHB4 EPS15 EPS8 ERBB3 ERCC1 ERCC2 ERCC3 ERCC4 ERCC8 ERF ERN1 ERO1A ESR2 ETV1 ETV4 ETV6 EXOC2 EXOSC5 EXT2 EZH2 F11R F7 FABP1 FAIM2 FAM162A FANCB FAS FASLG FASN FBH1 FBP1 FBXO11 FBXO4 FBXO5 FBXW7 FDPS FEN1 FES FEZ1 FGA FGD1 FGF19 FGF2 FGF3 FGF6 FGF7 FGFR2 FGFR4 FGG FHL1 FHL2 FLT4 FMNL1 FNTB FOSB FOXM1 FOXO4 FOXP3 FOXP4 FSCN1 FUBP1 FXYD1 FXYD3 FYN FZD3 FZR1 GAB1 GAB2 GABRB3 GALNT2 GALNT6 GALR1 GAS6 GATA1 GATA4 GATA5 GBP2 GCC1 GH2 GHR GHRH GJB1 GKN2 GNAI1 GNAS GOPC GOT1 GP1BA GPAA1 GPC3 GPHN GPLD1 GRB10 GRB2 GRB7 GRK3 GRK5 GRM4 GRN GSK3A GSN GSR GSTM2 GTF2A1 GUCY2C HBB HDAC4 HERC5 HERPUD1 HEXD HEY1 HGF HIC1 HK1 HLA-A HLA-DRA HLA-DRB1 HMMR HNRNPA2B1 HNRNPH1 HOXA10 HOXB4 HOXB6 HOXC8 HOXD4 HRAS HRH4 HSP90AB1 HSPA2 HSPA5 HSPA8 HYAL2 IFI27 IFNAR1 IFNGR2 IFT38 IGF2R IGFBP2 IGFBP3 IGFBP4 IGSF8 IKZF1 IKZF2 IL15 IL17RA IL17RB IL18R1 IL21 IL23A IL23R IL2RB IL33R IL4 IL6ST IL9R ILF3 ILK IMPDH2 ING4 INHBB INPPL1 INSR IP6K2 IQGAP2 IRAK4 IREB2 IRF8 IRS1 IRS4 ITGA2 ITGA4 ITGA5 ITGAE ITGB3 ITGB4 ITGB5 ITGB8 ITIH3 ITK ITPR3 JAG1 JAK1 JAK2 JUP KCNH2 KCNJ3 KCNMA1 KDM5A KDM5B KDM6A KDR KEAP1 KHDRBS1 KHDRBS3 KIF2C KIF5B KIT KLC3 KLF12 KLF5 KLK13 KLK2 KLK4 KLK5 KLRC2 KPNA2 KPNB1 KRAS KRT10 KRT13 KRT17 KRT19 KRT5 KRT6A KRT7 L3MBTL1 LALBA LAMA3 LAMA4 LAMA5 LAMB3 LAMC1 LAMC2 LATS2 LDLR LEPR LGALS8 LIG4 LIMS1 LIMS2 LIPC LLGL1 LMNB1 LMOD1 LNPEP LOX LOXL1 LPL LPP LRP5 LTA LUC7L3 LUM LY6E MAD1L1 MAD2L1 MAF MAFB MAGED1 MAN1A2 MAP1B MAP2K7 MAP3K1 MAP3K5 MAP3K6 MAP4K1 MAP4K4 MAPK10 MAPK14 MAPK3 MAPT MARK1 MARK2 MASP2 MAT2A MATK MBD1 MBL2 MC1R MC4R MCAM MCF2 MCM5 MED1 MEF2A MEF2D MEN1 MERTK MET MICB MID1 MKKS MKNK1 MLC1 MLH1 MLLT1 MLLT10 MMP10 MMP14 MMP17 MMP25 MMP7 MMP8 MMP9 MMS22L MOCS3 MOK MPP3 MRAS MSH2 MSH6 MSLN MST1R MT1G MTA1 MTA3 MTOR MTSS1 MUC16 MUC2 MUS81 MX1 MXD1 MYB MYC MYCN MYL9 MYLIP MYO1C NAA10 NAB1 NACA NAT1 NCAM1 NCKIPSD NCOA4 NCOA6 NCOR1 NCSTN NDRG1 NDUFA13 NEU1 NF1 NFATC1 NFATC2 NFE2L2 NFKB1 NFKBIB NGF NGFR NHEJ1 NINL NIT1 NKRF NMT1 NONO NOTCH4 NPPB NPR1 NPY NPY1R NR1H4 NR1I3 NR2F2 NR4A2 NR6A1 NRBP1 NRDC NRF1 NRP1 NRP2 NTF4 NTSR1 NUP88 NUP98 NXF1 ODC1 OPCML OSBP2 P2RY2 PAK1 PAK5 PALB2 PAPPA PARP1 PARP4 PARVG PATZ1 PAX3 PAX8 PAX9 PBRM1 PCBP2 PCGF2 PCM1 PCNA PCNT PCSK9 PDGFC PDGFD PDGFRB PDK1 PDLIM5 PELP1 PER3 PES1 PF4 PGAM1 PGF PGR PIDD1 PIGR PIGU PIK3C2B PIK3CA PIK3CB PIK3CG PIM3 PITX2 PKM PKN3 PKNOX1 PLA2G4A PLAAT3 PLCB1 PLCE1 PLD2 PLPP3 PLXNB1 PMS1 POLB POLD1 POLH POLI POLM POLR2A POR PORCN POU1F1 POU2AF1 POU2F1 PPARD PPARG PPFIBP1 PPIE PPP1R12A PPP1R13L PPP1R1B PPP2CB PPP2R1B PPP2R2A PPRC1 PRC1 PRDM1 PRDM4 PRDX1 PRF1 PRKACA PRKCB PRKCG PRKCI PRKCQ PRKD3 PRKDC PRMT5 PRNP PROCR PRPF3 PRRX1 PSMA2 PSMB5 PSMD4 PSMD7 PTCH1 PTCH2 PTEN PTGDS PTGER2 PTGES PTK6 PTPA PTPN1 PTPN11 PTPN13 PTPN18 PTPN2 PTPN3 PTPN7 PTPRA PTPRD PTPRF PTPRM PTPRS RAB11FIP1 RAB18 RAB32 RAB37 RAC1 RAC2 RAC3 RAD17 RAD23B RAD51 RAD51AP1 RAD52 RAET1E RALB RALBP1 RAMP1 RAMP3 RAN RAP1A RAP1GDS1 RASSF2 RB1 RB1CC1 RBBP5 RBBP9 RBM10 RBPJ RECK REL RELA REPS2 RFC1 RFC4 RGCC RGS2 RGS3 RGS7 RICTOR RIGI RIPK1 RNF139 ROBO1 ROBO4 ROR2 RORA RPA3 RPL10A RPL11 RPL18A RPL28 RPL7 RPLP0 RPS13 RPS2 RPS27A RPS3 RPS3A RPS6KB1 RREB1 RRM2 RSF1 RSU1 RTKN RTN4 S100A10 SAE1 SAT2 SCEL SCGN SCTR SDCBP SEC14L2 SELENBP1 SELP SEMA3F SEMA4D SEMG2 SEPHS1 SETD2 SF3A3 SFPQ SGK1 SGK2 SGTA SH2D3C SH3GL1 SH3GLB1 SH3KBP1 SHH SHPRH SIGLEC7 SIK3 SIM2 SIRPA SIX1 SKAP2 SKIL SKP2 SLA2 SLAMF1 SLC16A1 SLC25A5 SLC25A6 SLIT1 SMAD3 SMAD4 SMAD9 SMARCA4 SMARCA5 SMARCC1 SMARCE1 SMUG1 SMURF2 SNAI1 SNAP23 SND1 SNIP1 SNRNP200 SNW1 SP3 SPARC SPARCL1 SPDEF SPEN SPN SRF SRPX2 SRSF1 SRSF2 SSBP2 SST SSTR3 ST3GAL3 ST7 STAP2 STAR STAT2 STAT3 STAT4 STAT5B STEAP3 STIL STK11 STMN2 STX16 STX1A SUPT5H SVIL SYK SYNE1 SYP TAB3 TADA3 TAF1 TAF15 TAF6 TANK TBC1D8 TBXA2R TCF12 TCF21 TCF3 TCF7L2 TDP2 TEK TFAP2A TFE3 TFEB TFF1 TGFB3 TGFBR2 TGIF1 THBS2 THBS3 THOC1 TIMELESS TLR1 TLR2 TLR9 TMPO TNFAIP1 TNFAIP6 TNFRSF13B TNFRSF17 TNFRSF4 TNFSF10 TNFSF14 TNFSF8 TNFSF9 TNKS TOP1 TOP2A TOP2B TOPBP1 TOPORS TP53 TP53INP1 TP73 TPD52L1 TPI1 TPP1 TPPP TRA2B TRADD TRAF3 TRAF4 TRAF5 TRAF6 TRAK1 TRDMT1 TRIB3 TRIM24 TRIM28 TRIM29 TRIM37 TRIM8 TSC22D1 TSPAN1 TTF1 TTN TUBA1A TUBB3 TUBGCP3 TXN TXNDC11 TXNDC17 TXNRD2 TYK2 UBASH3B UBE2D1 UBE2D3 UBE3A UBR5 UNG UTS2 UXT VAV2 VCAM1 VCP VDR VHL VIPR1 VPS28 VRK2 VTN WEE1 WIPI1 WNT2 WNT3A WNT5B WNT7B WRN WSB2 WT1 WTAP WWOX XIAP XRCC4 YEATS4 YES1 YWHAE YY1AP1 ZBTB7A ZEB1 ZFHX3 ZHX1 ZHX2 ZNF496 ZNF764 ZYX

Column: oncotarget-07-55352-s003.xlsx-LGG-gene_A
Genes (86): ADAM28 AKT1 AR ARHGAP26 ARHGEF6 ARID1A ASAP1 ATM ATR ATRX BCOR BLM BRCA1 CFH CHEK1 COL6A3 COP1 CR1 DCC DDX5 DMD DSP E4F1 EDAR EGFR EPHA4 ESR2 FAT1 GLUD1 GUCY2C HDAC2 HGF HK1 IL16 IQGAP1 KCNB1 KDR KIT KRAS LAMA3 LRP1B MAP1B MET MIER1 MMS22L MTOR MUS81 NCOR1 NEO1 NF1 NLK NOS2 NOS3 NOTCH1 NOX4 NPY1R NRAS PABPC1 PARP1 PBRM1 PIK3CA PIK3CG PIWIL2 PLCG1 PLK1 PRKDC PTEN PTPRH RAD54B RB1 RB1CC1 RET ROS1 RREB1 RRM1 RUNX1T1 RXRG SETD2 STK3 SVIL SYNE1 TBK1 TIAM1 TJP1 TOP2A TP53

Column: oncotarget-07-55352-s003.xlsx-LGG-gene_B
Genes (1138): ABCB5 ABCE1 ABCF1 ABCG8 ABI2 ABL1 ACHE ACKR2 ACP3 ACSL3 ACTA2 ACTN4 ACVR1 ACVR2A ADA ADAM10 ADAM15 ADAM19 ADAM23 ADAM9 ADAMTS1 ADAMTS13 ADIPOR2 ADRB2 AFDN AFF4 AGT AGTR2 AHR AHRR AIFM1 AIMP1 AIMP2 AIP AKAP12 AKAP3 AKR1C3 AKT1 ALCAM ALDOB ALK ALPP AMBP AMHR2 ANAPC10 ANAPC7 ANG ANGPT1 ANK3 ANPEP ANXA2 APAF1 APC APEX1 APOA1 APOBEC1 APOBEC3G APOE APP AQP1 AQP3 AQP5 ARAF ARF1 ARG2 ARHGAP29 ARHGEF11 ARHGEF12 ARHGEF2 ARVCF ASH1L ASH2L ASIC3 ATF4 ATF6 ATOH1 ATOX1 ATP2A3 ATP7B AURKA AVPR1B AVPR2 AXIN1 AXL BAG1 BANP BAX BAZ1B BCAM BCAR1 BCAS1 BCL2L11 BIRC2 BIRC7 BLM BMAL2 BMP3 BMP6 BMX BRAF BRCA1 BRCA2 BRMS1L BSG BTG3 BTK BTRC BUB1B BUB3 C1QTNF5 C4B CADM1 CALD1 CAMK2A CAMK4 CARD6 CASK CASP1 CASP14 CASP5 CASR CAT CBFA2T2 CBFA2T3 CBLB CBLC CBX5 CBY1 CCDC88A CCL27 CCL5 CCN2 CCN4 CCNA1 CCND1 CCNDBP1 CCNE2 CCNG2 CCNH CCNL1 CCR4 CCR6 CCT3 CCT5 CCT7 CD1A CD226 CD244 CD274 CD4 CD40 CD55 CD63 CD70 CD81 CDC14A CDC16 CDC23 CDC25A CDC37 CDC37L1 CDC42BPA CDC42EP2 CDC45 CDH1 CDH11 CDH16 CDH2 CDH3 CDK1 CDK12 CDK2 CDK4 CDK5RAP2 CDKN1B CDKN2AIP CDKN2C CDKN3 CDR2 CDX2 CEBPB CEBPE CELF2 CENPA CENPH CES1 CFL1 CFLAR CFTR CHAT CHD4 CHEK1 CHFR CHMP1A CHN2 CHP2 CHRD CHRNA7 CHRNB1 CIITA CISH CITED2 CKAP4 CLCA2 CLDN16 CLDN2 CLDN7 CLDN8 CLEC1B CLIC1 CLOCK CLSPN CNBP CNMD CNOT7 CNR1 CNTRL COL1A1 COL4A1 COL4A2 COL7A1 COL9A3 COPA COPS6 CPEB1 CPSF3 CPT1A CRADD CREB1 CRLF2 CRNKL1 CRTC2 CSF1R CSK CSNK1A1 CSNK1E CSNK2A1 CST7 CSTB CTBP1 CTLA4 CTNNA3 CTSB CTTN CUL2 CUL5 CUL9 CUX1 CXCR4 CXCR5 CYLD CYP1A2 DACH1 DAD1 DAP3 DAPK2 DAXX DBF4 DCAF6 DCN DCTN1 DCUN1D1 DCX DDB2 DDC DDR2 DDX39A DEK DFFA DFFB DHCR24 DHX9 DIABLO DICER1 DKC1 DLGAP5 DLK1 DMTF1 DNAJA3 DNM2 DNMT3A DOCK3 DPF2 DPP3 DRD3 DROSHA DSTN DTX3L DUSP7 DUSP9 DYNLL1 E2F1 E2F3 E2F5 EBF1 ECM1 ECT2 EDF1 EDN2 EDNRB EEF1A2 EEF2 EEF2K EFNA1 EFNB1 EFNB3 EGFR EGLN2 EGR1 EIF3A EIF3I EIF4A1 ELAC2 ELAVL4 ELL ELN ELOA EMSY ENAH ENC1 ENO1 ENO2 EP300 EPAS1 EPB41L3 EPCAM EPHA2 EPHB4 EPHB6 EPOR EPS15 EPS8 ERAP1 ERBB3 ERBB4 ERCC1 ERCC2 ERCC3 ERN1 ERO1A ERRFI1 ESR1 ESRRA ETV1 ETV4 ETV6 EXT2 EZH2 EZR F11R F7 FANCA FANCB FANCC FANCD2 FAS FASN FBP1 FBXO5 FBXW7 FCGR2A FDFT1 FDXR FER FES FEZ1 FFAR1 FGF6 FGF7 FGFR1 FGFR3 FGFR4 FKBP10 FKBP4 FLI1 FLOT2 FLT3 FMOD FN1 FOSB FOXA2 FOXC1 FOXM1 FOXP4 FSCN1 FSHR FTH1 FURIN FUS FYN FZD6 FZD8 GAB2 GADD45GIP1 GAK GAL GALNT12 GALNT2 GALNT6 GALR1 GAS6 GATA3 GCC1 GHR GHRH GHRHR GJB2 GJB6 GKN2 GLG1 GLI2 GLUL GMNN GNA11 GNAI1 GNAS GNL3 GOLGA5 GOPC GOT1 GPAA1 GPC1 GPHN GPI GPLD1 GPNMB GRB10 GRB7 GRK3 GRK5 GSDME GSN GSPT1 GUSB H1-5 H2AX HDAC3 HDAC4 HDAC5 HERC5 HERPUD1 HFE HHIP HIF1AN HIP1 HK2 HK3 HLA-DPB1 HLA-DRB1 HLA-E HNF4A HNRNPH1 HOXA7 HOXB4 HOXB8 HOXD4 HP HSF1 HSP90AB1 HSP90B1 HSPA1B HSPA4 HUS1 ICAM2 IFFO1 IFNGR2 IFT38 IGF2 IGF2BP1 IGFBP5 IKZF1 IKZF3 IL17RD IL1B IL1RAP IL23A IL33R IL3RA IL6 ILF2 ILF3 ING1 INHBA INHBB INSR IQGAP2 IRAK4 IREB2 IRF1 IRF3 IRF4 IRF7 IRF8 IRS1 ITGA5 ITGAE ITGAV ITGB1 ITGB3 ITGB4 ITGB7 ITK JAG1 JAK3 JAM3 KAT6A KCNA5 KCNH2 KCNJ3 KCNJ5 KCNMA1 KDM5A KDM5B KDM6A KIF1B KIF2C KIF4A KIF5B KIR2DL1 KISS1 KLC1 KLF12 KLF6 KLF8 KLK5 KLRC1 KNG1 KPNA2 KRAS KRT7 LAMA4 LAMP2 LATS1 LCP1 LEPR LGALS3BP LGALS8 LIMS1 LIN9 LIPC LMO2 LNPEP LPP LRP12 LRP5 LTK LUC7L3 LY6E LZTS2 MAF MAGEA4 MAGED1 MAML2 MAN1A2 MAP2 MAP2K2 MAP2K5 MAP3K3 MAP3K4 MAP3K8 MAP4K3 MAP4K4 MAPK1 MAPK10 MAPK3 MAPK8 MAPK8IP1 MAPKAPK2 MAPRE2 MARK2 MAT2A MBD2 MBD4 MCAM MCC MCM5 MCM6 MCM7 MDC1 MDFI MDM4 MED1 MEF2A METAP2 MIB1 MIER1 MLH3 MLLT1 MLLT10 MLLT6 MME MMP10 MMP12 MMP16 MMP24 MMP25 MMP3 MMP8 MMP9 MN1 MPL MPP3 MRAS MRE11 MRTFA MSH2 MSH3 MSH6 MSLN MST1R MSX1 MT-CO2 MT2A MTA1 MTA3 MTCP1 MTOR MTR MTSS1 MTTP MTUS1 MUS81 MXD1 MYBL2 MYO1C NAA15 NAP1L4 NAT1 NBN NBR1 NCOA1 NCOA3 NCOA4 NCSTN NECTIN1 NEDD4 NEIL2 NEU1 NEU3 NFATC1 NFATC4 NFIL3 NFKB1 NFKB2 NGFR NHLH1 NIN NINL NKRF NKX3-1 NLK NMT2 NOD1 NONO NOS1 NOTCH1 NOTCH4 NOX1 NPM1 NPR1 NPY NR2F2 NR4A2 NR5A1 NR6A1 NRAS NRDC NRIP1 NRP1 NRP2 NRSN2 NSD1 NSFL1C NSMAF NT5E NTHL1 NTRK3 NUCLEOLIN NUF2 NUP214 NUP88 NUP98 OBSCN ODC1 OPRM1 OSBP2 OTUD5 PAEP PAK1 PAK3 PAK5 PALB2 PARP1 PARP4 PATZ1 PAX3 PAX5 PAX6 PAXIP1 PCMT1 PCNT PCSK7 PCSK9 PDE4A PDGFA PDGFC PDGFD PDK1 PEG10 PELP1 PER3 PGAM1 PGGT1B PGM5 PGR PHB1 PI3 PIAS3 PICALM PIGT PIK3C2A PIK3CA PIK3CB PIM3 PITX1 PKMYT1 PKN3 PKNOX1 PLAT PLAU PLCD1 PLEKHO1 PLK1 PLK2 PLPP1 PLSCR1 PLXNB3 PML PMPCB PMS1 PMS2 POLB POLD2 POLE POLH POLI POLL POLM POM121 PON1 PORCN POU1F1 POU2F3 PPARA PPARG PPARGC1B PPFIBP1 PPID PPM1A PPM1B PPM1D PPP1CB PPP1R12A PPP2CB PPP2R2A PRDM2 PRDX1 PRDX4 PRF1 PRICKLE1 PRKAA2 PRKAR1A PRKCI PRKCQ PRKDC PRMT5 PROX1 PRRX1 PRSS1 PRUNE2 PSG2 PSIP1 PSMA2 PSMA3 PSMB2 PSMB8 PSMC3 PSMD1 PSMD2 PSMD4 PTBP1 PTCH1 PTEN PTF1A PTGES2 PTGFR PTGS2 PTK6 PTPA PTPN13 PTPN18 PTPN3 PTPN7 PTPRA PTPRD PURA PYGB RAB25 RAB37 RAB9A RAC1 RAC2 RACK1 RAD17 RAD23B RAD51AP1 RAD52 RAD54B RAD54L RAF1 RALA RALBP1 RASGRF1 RASSF1 RB1 RBAK RBBP4 RBBP6 RBBP7 RBL1 RBL2 RBM14 RBMX RBP1 RBPJ RECQL RECQL5 RELA RELB REPS2 RFC4 RFXANK RGN RGS7 RHBDF1 RHOC RHOD RIN1 RIPK1 RND2 RND3 RNF139 RNF2 RNF40 ROBO1 ROBO4 ROCK1 RPA1 RPL10 RPL13A RPL15 RPL18A RPL29 RPL5 RPL6 RPL7 RPS3 RPS6KA2 RPS6KB1 RPTOR RRAS RSF1 RTN4 RUVBL1 RXRA S100A7 S100A9 SART3 SATB1 SCRIB SDC1 SEMA3A SEMA3F SEMA4D SEMG1 SEMG2 SERPINA3 SERPINA4 SERPINB13 SERPINB3 SERPINB9 SERPINE1 SERPINF2 SERPING1 SERPINI1 SET SETBP1 SETD7 SF3A3 SFN SFPQ SFRP1 SGK1 SGK2 SGTA SH2B3 SH2D3C SH3GLB1 SH3PXD2A SHBG SHC1 SHH SHMT1 SIAH1 SIK3 SIM2 SIVA1 SKI SKIL SLC18A2 SLC25A6 SLC2A1 SLC39A1 SLC3A2 SLC4A4 SLC6A2 SMAD3 SMAD5 SMAD7 SMARCA2 SMARCA4 SMARCA5 SMARCE1 SMC1A SMO SMURF1 SMURF2 SNCA SND1 SNRNP200 SNRPF SNW1 SNX1 SOD2 SOS1 SOX4 SOX6 SP3 SP4 SPAG9 SPARCL1 SPN SPP1 SPRY4 SRF SRPRB SRPX2 SS18 SSB SSTR2 SSX2IP ST13 ST7 STAP2 STAT1 STAT3 STAT4 STEAP3 STIL STRAP SUFU SUPT5H SUV39H1 SVIL SYK TAB2 TACC3 TAF1 TAF15 TAF1B TANK TARBP2 TBC1D8 TBX5 TBXA2R TCF4 TCL1A TEAD1 TENT5A TERF1 TERF2 TES TF TFE3 TFG TFPT TFR2 TFRC TGFB3 TGFBI TGFBR1 TGFBR2 TGIF1 THBS1 THBS3 THOC1 THRAP3 TIE1 TIMELESS TIMP4 TLR1 TLR9 TMPRSS3 TNC TNFAIP1 TNFAIP3 TNFAIP6 TNFRSF11A TNFRSF12A TNFRSF13B TNFRSF17 TNFRSF1B TNFRSF21 TNFRSF8 TNFSF14 TNFSF8 TNIP2 TNXB TOMM34 TOP2A TOP2B TOPBP1 TOPORS TP53 TP63 TPBG TPD52 TPD52L1 TPD52L3 TPI1 TPO TPPP TPR TRAF3 TRAF3IP2 TRAF5 TRAF7 TRAIP TREX2 TRIM24 TRIM29 TRIM37 TRIM8 TRIO TRIP11 TRPM6 TRPM7 TRRAP TSC2 TSG101 TSHR TTC27 TTF1 TTK TTN TUBA1A TUBB TXNDC11 TXNIP TXNRD2 TYK2 TYRO3 U2AF1 UBA2 UBA7 UBD UBE2D3 UBE4B UBXN11 UHMK1 UNC5A UPP1 UQCRC1 URI1 USF2 USP10 USP7 UTS2R VAV2 VAV3 VBP1 VCAM1 VCP VDAC2 VDR VEGFA VEGFB VEGFC VIL1 VIM VIPR1 VPS28 VRK2 VTI1A VWF WDCP WDR77 WNK1 WNT3A WNT5B WRN WSB2 WT1 WTAP WWOX WWP1 XIAP XPC XPO1 XRCC2 XRCC5 YWHAZ YY1 YY1AP1 ZAP70 ZBTB16 ZBTB33 ZBTB7A ZDHHC17 ZHX1 ZHX2 ZMYM2 ZNF496 ZNF521 ZNF764 ZNF83 ZP3 ZRSR2
